Paper: PMC11883399
Gene lists read by software from the paper's tables and supplementary files (Rummagene). Names were converted to human gene symbols, whatever the organism studied; row order is not kept.

Column: mmc1.docx-0-Species
Genes (5): IL6, IL10, GAPDH, MRC1, CCR7
